Paper: PMC6591464
Source: Rummagene, which extracts columns of genes from supplementary tables. Genes are given as human symbols even where the study used another organism, and not in the table's order.

Column: Data_Sheet_1.docx-0-Gene_Symbol
Caption: (9) in the TNF + IL-1β stimulated RA FLS compared to unstimulated (Figure 1C, **Table S3**)  RA susceptibility genes in activated RA FLS  Click here for additional data file
Genes (6): AIRE, CCL8, CXCL10, GAPDH, INS, PADI4

Column: Data_Sheet_1.docx-2-Gene_Symbol
Caption: (9) in the TNF + IL-1β stimulated RA FLS compared to unstimulated (Figure 1C, **Table S3**)  RA susceptibility genes in activated RA FLS  Click here for additional data file
Genes (22): AFF3, AIRE, ANXA3, B3GNT2, CD226, CD83, CSF2, HLA-B, IFNGR2, LBH, NFKBIE, PRDM1, PTPN2, RBPJ, RCAN1, REL, RUNX1, TLE3, TNFAIP3, TNFRSF9, TRAF1, TXNDC11

Column: Table_4.xlsx-Sheet_1-AIRE_regulated_genes_TRA_annotated
Caption: set of 191 genes in the data set using R statistics software (Figure 4C, **Table S4**)  Random gene sets in the TRA analysis  Click here for additional data file
Genes (190): ABTB3, ADAMTS10, ADAMTS2, ADM, AFF2, ALDH1L2, ANKRD36, APOL1, ARG2, ARHGAP28, ASAP3, ATF3, ATOH8, BMAL1, BST2, BTN3A2, BTN3A3, C1R, C3AR1, C5orf15, C6orf62, CCDC170, CCL3, CCL4, CCL5, CCL8, CCN4, CD83, CDKN1A, CFB, CFH, CGNL1, CH25H, CLIC5, CMPK2, COL12A1, COL14A1, COL1A1, COL1A2, COL3A1, COL4A1, COL5A2, COL6A3, COL8A1, CRTAC1, CSF2, CXCL10, CXCL11, CXCL6, CXCL9, CYP7B1, DCLK3, DDX60, DHX58, DPYSL3, DUSP4, EEF2K, EIF2AK2, EMILIN2, EPS8L2, ERAP1, FABP3, FAM20A, FAT3, FBLN1, FBLN2, FBN1, FCAMR, FOLR3, FOSB, FOSL1, FRK, FTL, G0S2, GABRA4, GALNT15, GAS1, GOLM1, GRIP2, GULP1, HCK, HERC6, HLA-F, HMCN1, HMGA1, HMOX1, HNMT, HSD11B1, HTR2A, IBSP, IFI27, IFI35, IFI44, IFI44L, IFI6, IFIH1, IFIT1, IFIT3, IFITM1, IFNAR2, IL10RA, IL26, IL4I1, IL7R, IRS2, ISG15, JAK2, KCNMB1, KLHL21, LAMB3, LBP, LEPR, LOXL1, MAOB, MMP13, MPP7, MX1, MX2, MYEOV, MYH11, NAV3, NCCRP1, NDC80, NFATC2, NOS2, NPTX1, NUCB1, OAS1, OAS2, OAS3, OGN, OLFML1, OLFML3, OMD, PARP9, PCSK9, PDE1A, PDGFD, PDGFRB, PDGFRL, PGF, PGM5, PHLDB2, PLIN2, PLSCR1, PLTP, PLXNA4, POFUT4, PPP1R15A, PRKAR2B, PRSS3, PTGFR, RASSF5, RBM43, RIGI, RSAD2, RTP4, SAMHD1, SCG5, SELE, SELENBP1, SERPINB2, SFRP4, SMS, SPHK1, SQSTM1, SRGN, ST8SIA1, STEAP4, STX3, THBD, TLR2, TMEM100, TMTC1, TNFRSF10D, TNFSF10, TNFSF15, TOMM34, TRIQK, UBA7, UGP2, ULBP1, UPP1, USP18, VAMP5, WARS1, XAF1, ZBTB7C, ZCCHC2, ZFP36

Column: Table_4.xlsx-Sheet_1-Non-AIRE_regulated_genes_random_set_1
Caption: set of 191 genes in the data set using R statistics software (Figure 4C, **Table S4**)  Random gene sets in the TRA analysis  Click here for additional data file
Genes (189): AAR2, ABHD14A, ACACB, ACADVL, AGXT2, AKR1C2, AMPD1, ANKS1B, ANXA1, ARHGEF10, ARID5A, ATP1B3, B3GAT1, B4GALT1, BACC1, BAG2, BBLN, BRF1, BRPF3, C1QTNF9, CACTIN, CALY, CAMSAP3, CAV2, CBS, CCSAP, CD101, CDK15, CDS1, CEP192, CEP68, CHPF2, CIMIP5, CIRSR, CLCNKA, CNIH3, CNR1, CNRIP1, COPRS, COX5B, CPNE6, CRISPLD1, DDX43, DENND2C, DOLK, DPYD, DRC5, EFR3B, EGLN2, EIF4G2, EPB41L4B, EXOSC3, F13A1, FAM168B, FAM181B, FAM229B, FETUB, FGD5, FMN2, FOXM1, GPNMB, GRM2, GSS, GTF2A2, GTPBP3, H2AC16, HAUS2, HLA-DOA, HLX, HOXA10, HPX, HSD17B11, IFT38, IGSF9, IKZF5, IL17RE, IPCEF1, IQGAP3, IRAG1, ITPR3, KBTBD11, KCNA5, KCNN1, KDM7A, KHDRBS1, KLHDC7B, KLHL9, LRRC3, LRRC39, LYN, MARCHF6, MCFD2, MED25, MLLT10, MMP16, MMP25, MYO5A, MZF1, NALCN, NDUFA7, NEDD1, NIBAN2, NISCH, NUDT1, OTUB2, OXA1L, PANX3, PARP3, PEX6, PF4, PGM1, PHF8, PITX1, PLEKHO1, POGK, POLH, PPP6R2, PSG1, RAD18, RAPGEF3, RAPGEFL1, RASSF8, RDH10, RICTOR, RNF125, RNF207, RPL35A, RPL36A, RSPH9, RSRC2, RTN4RL1, S100A2, SAMD10, SCAMP1, SCD5, SDHC, SFXN5, SHCBP1L, SLC17A7, SLC27A5, SLC35A2, SLC41A3, SLC6A3, SMPD3, SRPK3, ST3GAL3, ST3GAL5, ST6GALNAC5, STOML1, SYNE1, SYT2, TAGLN2, TGFBI, TGM5, THEM4, THOC6, TIRAP, TLE6, TLR6, TMEM109, TMEM119, TMEM123, TMEM254, TRANK1, TRIM22, TRIM67, TRMT61A, TSSK1B, TUFM, TULP4, TXLNA, UBE2V1, UBE2W, UBQLN3, UPK2, UST, UTP6, VPS4A, ZC3H12C, ZDHHC21, ZFAND1, ZFPM2, ZHX1, ZNF414, ZNF521, ZNF532, ZNF569, ZNF680, ZNF704

Column: Table_4.xlsx-Sheet_1-Non-AIRE_regulated_genes_random_set_2
Caption: set of 191 genes in the data set using R statistics software (Figure 4C, **Table S4**)  Random gene sets in the TRA analysis  Click here for additional data file
Genes (185): A4GALT, ABHD17C, ABLIM1, ACP1, ACSS1, ADRB2, ADRM1, AKT1S1, ALDH1A2, AMN1, APLN, ARB2A, AREL1, ARHGAP12, AXIN1, BAG1, BEX4, BHLHE40, BOLA1, BSDC1, BTBD17, C16orf95, C1QL3, C5orf22, CALU, CC2D2A, CCDC97, CDC42EP4, CDH3, CDYL2, CHD6, CKLF-CMTM1, CLN6, CNDP2, CNGB3, COCH, CPSF4, CTF1, CYP17A1, DCTPP1, DDR1, DMKN, DUSP11, DVL1, ECE1, EHD1, ELL3, ENTPD1, ESD, ETNPPL, ETV5, FAM13B, FAM193B, FEZF1, FOXO4, FRMPD1, FZD4, GALNT6, GATAD2A, GCM1, GGT7, GLIS3, GNL3L, GTF2H5, GTPBP1, GUCD1, H3C8, H4C3, HECTD1, HECTD4, HHATL, HROB, HTATSF1, HTRA4, HYKK, ID2, IFITM10, IKZF5, IL24, INSR, KDM6B, KLHL1, KRT222, LLPH, LRRC57, LYPD6, MCCC2, MCU, MED12L, METTL25, MICAL1, MKI67, MPC1L, MRPL1, MRPL34, MTG1, NDFIP2, NDUFA1, NDUFC1, NOP56, NRAS, NRG1, NSG2, NSMCE4A, NTNG2, NXT1, OCA2, OTOR, P2RY1, PAFAH1B3, PCBP1, PCDHGB4, PGBD2, PKN2, PLAUR, POLR2M, POU5F2, PPAT, PPCS, PPFIA3, PQBP1, QPRT, RAB28, RAE1, RASSF6, RBM12B, RBX1, RGS7, ROPN1L, RPL21, SAC3D1, SAMD1, SCAMP2, SCNN1B, SDR9C7, SEC14L4, SFPQ, SGSM1, SGSM2, SIRPB1, SLC10A7, SLC16A6, SLC25A10, SLC25A41, SLC5A2, SLC5A9, SLC7A1, SLIT3, SMARCA5, SMCO4, SNRPB, SOD1, SPOCK2, SPTBN4, SRF, SRGAP3, STK10, SYT2, TACC3, TBC1D12, TBP, TEFM, TFAP2E, THAP3, TM4SF20, TMEM177, TMEM204, TMEM41A, TOX4, TPD52L1, TUBG2, TYMS, UNC119, VPS41, WDR55, WNT10B, ZBTB39, ZBTB48, ZDHHC11B, ZIC1, ZMYM2, ZNF385A, ZNF669, ZNF814, ZNF91

Column: Table_4.xlsx-Sheet_1-Non-AIRE_regulated_genes_random_set_3
Caption: set of 191 genes in the data set using R statistics software (Figure 4C, **Table S4**)  Random gene sets in the TRA analysis  Click here for additional data file
Genes (189): AARS1, ABCG2, ABL2, ADAMTS19, AGPS, AHNAK2, AK5, ANKRD34A, APOM, ARHGEF16, ART5, ASAP1, ATP1A1, BAAT, BCL6, BMP6, C9orf85, CABP7, CALCOCO1, CALHM3, CAMTA1, CAPN2, CASC3, CCNB2, CCNG2, CDCA4, CDKN2AIP, CEPT1, CFAP90, CHD5, CHD8, CHRDL2, CHURC1, CLIP2, CNTNAP5, COA3, COPG1, CORO7, CTLA4, DAZL, DDX18, DHODH, DHTKD1, DNAJB6, DOCK11, DOCK2, DPH6, DRC4, DTWD1, E2F3, ELP4, ENTPD8, ERN2, ESD, EXTL3, FABP4, FAM111B, FAM167B, FAM168B, FJX1, FLOT2, FNDC1, FOXP4, FPGT, FRMPD1, GAK, GDA, GINS4, GORASP1, GPR180, GPR37L1, H2AC13, H2BC26, HAUS1, HERC3, HUS1, IL17RA, IL18BP, ILKAP, ISCA2, ISOC1, KCMF1, KLF16, KLF2, LAT2, LDOC1, LEF1, LGALSL, LMNB2, LRRC24, LSM2, MBD1, MCMBP, MED14, MFAP5, MOBP, MRPL14, MRPL40, MTARC1, MTMR10, MUC1, NBPF10, NDUFA7, NELFCD, NFAM1, NOTCH1, NPC1L1, NRAP, NTAN1, P2RY2, PCDHA11, PCM1, PDCD4, PDHA1, PDK1, PDLIM7, PDPK1, PELO, PER3, PEX1, PFN1, PGAP2, PHF12, PHKA2, PITPNA, PLCB1, PLXNC1, POMP, PPIP5K2, PPP2R5E, PRAMEF2, PSMD6, PSTPIP2, PTCRA, PTK6, PTPRD, RABIF, RAVER2, RCHY1, RHCG, RNF8, RPL23, SART1, SGIP1, SIRT2, SLC25A43, SLC33A2, SPATA17, SPESP1, SPG7, STEAP3, SUPV3L1, TACO1, TANC2, TAPT1, TBCK, TDRD7, TGM5, TMBIM6, TMCO6, TMEM89, TMEM91, TNS3, TP73, TRPT1, TSLIG2, TTC33, UBIAD1, UIMC1, USP15, USP34, UXT, VPS4A, WHR1, WNK3, ZBTB32, ZC3HAV1, ZMIZ1, ZMYND8, ZNF132, ZNF205, ZNF358, ZNF440, ZNF461, ZNF589, ZNF619, ZNF622, ZNF684, ZNF91
